Paper: PMC12377645
Gene lists read by software from the paper's tables and supplementary files (Rummagene). Names were converted to human gene symbols, whatever the organism studied; row order is not kept.

Column: nihms-2056512.nxml-Table_2-Gene_Symbol
Genes (13): ABCF1 CAD CCNF DDX5 FCHO1 GOLGA2 MGAT4B PACSIN3 PKN3 SREBF1 SYVN1 TRIOBP VWA5B2
